Paper: PMC6102892
Gene lists read by software from the paper's tables and supplementary files (Rummagene). Names were converted to human gene symbols, whatever the organism studied; row order is not kept.

Column: 13059_2018_Article_1505.nxml--Disease
Caption: we filtered the STRetch results to those significant expansions intersecting with a set of **2**  Summary of significant expansions in STR disease loci in 97 WGS samplesATXN8/ATXN8OSZNF9ARNOP56FMR1ATXN3C9orf72
Genes (5): AR, C9orf72, CNBP, NOP56, TWNK

Column: 13059_2018_Article_1505.nxml--Gene
Genes (6): AR, ATXN3, C9orf72, CNBP, FMR1, NOP56
